Paper: PMC3750319
Gene lists read by software from the paper's tables and supplementary files (Rummagene). Names were converted to human gene symbols, whatever the organism studied; row order is not kept.

Column: 1476-4598-12-86.nxml--Kinase
Caption: important phosphorylations of RelA, their positions and the corresponding kinases are summarized in Table **1**  Positions of Phosphorylations of RelA and corresponding kinasesunknownMSK1PIM1PKAcPKCζGSK-3βIKK2IKKϵCKIICaMKIVTBK1IKK1RSK1ATMCHK1
Genes (10): ATM, CAMK4, CHEK1, CHUK, CSNK2A1, IKBKB, PIM1, RPS6KA1, RPS6KA5, TBK1
